Paper: PMC6068261
Gene lists read by software from the paper's tables and supplementary files (Rummagene). Names were converted to human gene symbols, whatever the organism studied; row order is not kept.

Column: fnins-12-00504.nxml--Symbol; fnins-12-00504.nxml--Ensembl_code
Caption: Table **1**  Differential expression in human CLU knockout neurons compared to wild type of the top five genes dysregulated by Aβ and DKK1 in rodent cellsENSG00000110092ENSG00000155090ENSG00000170345ENSG00000120738ENSG00000166886
Genes (5): CCND1, EGR1, NAB2, FOS, KLF10
